Paper: PMC13669598
Source: Rummagene, which extracts columns of genes from supplementary tables. Genes are given as human symbols even where the study used another organism, and not in the table's order.

Column: mmc2.xlsx-Table_S11-Table_S11_Differential_analysis_of_genes_with_150-fold_decrease_in_m6a_levels_in_the_TCHA-HCC_cohort
Genes (165): TOP1MT, ITSN2, ISL1, SLC39A5, A2M, LRIG1, SP6, ANK1, VGF, SAMD11, MTA3, HELQ, DIMT1, SBK3, SBSPON, PTX4, VPS37D, ERVH48-1, PROC, CCDC13, MAPKAP1, IL17RD, EXPH5, PRSS57, OLFML2B, PRKAR1B, FADS1, C6orf89, IGFL4, CTTNBP2NL, DDT, CLCNKA, ANAPC2, TP53, ATG2B, INTS8, ITGAD, GFAP, KIF7, KANK3, ZNF397, ERN2, TTC33, LGI3, KRT32, SYNGR1, BCL7C, GPR179, TRIM62, RBM43, MUC5B, ADAMTS13, GPR161, MAST1, PHF3, SLC2A5, SETD3, ATAD2B, PYDC1, FAM13B, KMT2E, RBMS3, SKIC8, GAMT, FOXD4, WWC3, OTUB2, FITM1, CD5, GJA3, GAL3ST4, INVS, IFI44L, TVP23A, MTHFD1L, SMAD4, SORL1, CEP104, BAG3, ZBTB18, NXPH3, CDH23, ZNF263, KCTD19, KRT16, LGSN, GTPBP10, SRL, AGAP4, EML5, TSPAN14, SEMA6D, EPHA5, FAM86B2, CFI, ERMAP, KANSL2, GABRQ, SLC39A13, KIAA1217, GSN, PLCXD2, PTH1R, GNB3, RASGEF1A, MTMR6, RADIL, INPP5J, GNPDA1, XXYLT1, EXTL1, KIF16B, BAG4, PTPN4, RAP1GAP, MYO18A, SFRP1, MORN3, DEGS2, FAM178B, C9orf50, MUC16, RPL13, SERPIND1, EPHX3, MAGI1, COL8A2, MFSD1, NAGLU, WDR20, FOXR1, NR6A1, ARL1, SASH3, ADIPOR1, APOBEC2, EPX, MTIF2, RSPH10B, NCF2, GAB1, CIMIP2B, GORASP2, ATP6V0D1, COL4A4, HTRA4, GCNT7, PRAC2, RECK, SOS1, KRT20, PYGM, LCT, EXOC3L1, KDF1, POLR1B, TNFAIP8, PHF23, CUL3, AHI1, PACS1, MFNG, STRN3, DHCR24, REPS2
